Paper: PMC9943896
Source: Rummagene, which extracts columns of genes from supplementary tables. Genes are given as human symbols even where the study used another organism, and not in the table's order.

Column: main.nxml--Gene_Id
Caption: novel.12.470, CELF2, ATP1A1, KCNJ6, RAB4A, UST, REV3L, DHX15, CAVN2, SLC5A9, Cldn5, MRPS23, and Tspan2 (**Table 1**)  The annotation of potential SNPs related to LEN365novel.12.470ATP1A1DHX15USTCAVN2MRPS23Tspan2REV3LCELF2SLC5A9RAB4AKCNJ6Cldn5
Genes (9): ATP1A1, CELF2, DHX15, KCNJ6, MRPS23, RAB4A, REV3L, SLC5A9, UST
